Gene lists read by software from the paper's tables and supplementary files (Rummagene). Names were converted to human gene symbols, whatever the organism studied; row order is not kept.

Genes (16): PMS2 PALB2 APC RB1 NF1 MSH2 BRCA1 TP53 TSC2 RET BRCA2 MLH1 VHL POLE BAP1 MSH6
Column: crc-23-0018-s03.docx-0-Gene
Caption: conforming to the ESMO recommendations in F1CDx than the rate of PGVs in NOP (**Supplementary Table S3**)  Comparison of pathogenic germline variants  Click here for additional data file

Genes (37): MLH1 VHL NF1 BRIP1 SDHD RET FH CDH1 SDHC BRCA1 ATM MSH6 APC WT1 TSC2 PALB2 BAP1 CHEK2 RB1 PMS2 POLE STK11 SDHA SMAD4 NF2 MSH2 TSC1 RAD51D BRCA2 FLCN BARD1 MUTYH SDHB TP53 MEN1 PTEN RAD51C
Column: crc-23-0018-s01.docx-0-List_of_potentially_actionable_CSGs
Caption: included for analysis in NOP or F1CDx were selected as subjects of this study (**Supplementary Table S1**)  List of potentially actionable cancer susceptibility genes (CSGs)  Click here for additional data file

Paper: PMC10644847
